Paper: PMC4443583
Source: Rummagene, which extracts columns of genes from supplementary tables. Genes are given as human symbols even where the study used another organism, and not in the table's order.

Column: mv-v21-568.nxml--Gene_Symbol; mv-v21-568.nxml--Ensembl_ID
Caption: in HRMECs was determined; the top upregulated and downregulated protein-coding transcripts are summarized in **Table 3**  Top 10 protein-encoding genes that were upregulated or downregulated by GSK0660 in TNFα-treated HRMECENSG00000129993ENSG00000162391ENSG00000176945ENSG00000173320ENSG00000179674ENSG00000166546ENSG00000064205ENSG00000112293ENSG00000160185ENSG00000186399ENSG00000157404ENSG00000078795ENSG00000043462ENSG00000178297ENSG00000176165ENSG00000138135ENSG00000108700ENSG00000197153ENSG00000186714ENSG00000149131
Genes (20): ARL14, BEAN1, CBFA2T3, CCDC73, CCL8, CCN5, CH25H, FAM151A, FOXG1, GOLGA8R, GPLD1, H3C12, KIT, LCP2, MUC20, PKD2L2, SERPING1, STOX2, TMPRSS9, UBASH3A
